Paper: PMC4499787
Source: Rummagene, which extracts columns of genes from supplementary tables. Genes are given as human symbols even where the study used another organism, and not in the table's order.

Column: scd.2014.0512.nxml-Table-Gene
Caption: progenitors into secretory Clara cells, neuroendocrine cells, mucus-producing goblet cells, and ciliated cells (See **Table 1**)  Genes Commonly Expressed in the Lung and Endoderm LineageNKX2.1FOXP2HHEXGATA6IRX1FOXA2PAX8PAX9FOXJ1SOX17MUC5ACSFTPCABCA3CFTRMUC1SFTPBAQP5PDPNP2X7PAX6TGCK18CD26ZO1SOX2NANOGPOU5F1TRA-1-60
Genes (25): ABCA3, AQP5, CFTR, DPP4, FOXA2, FOXJ1, FOXP2, GATA6, HHEX, IRX1, MUC1, MUC5AC, NANOG, NKX2-1, P2RX7, PAX6, PAX8, PAX9, PDPN, POU5F1, SFTPB, SFTPC, SOX17, SOX2, TG
